Gene lists read by software from the paper's tables and supplementary files (Rummagene). Names were converted to human gene symbols, whatever the organism studied; row order is not kept.

Genes (5): EPO FLNB HMOX1 SDHA VEGFA
Column: 41598_2020_66265_MOESM2_ESM.docx-0-Gene
Caption: Supplementary information1

Genes (301): AACS ABAT ACAA1 ACAA2 ACAD8 ACADL ACADM ACADS ACADSB ACADVL ACAT1 ACAT2 ACLY ACO1 ACO2 ACOX1 ACOX3 ACSBG1 ACSBG2 ACSF3 ACSL1 ACSL3 ACSL4 ACSL5 ACSL6 ACSS1 ACSS2 ADH1A ADH1B ADH1C ADH4 ADH5 ADH6 ADH7 ADPGK AGXT2 AKR1A1 ALDH1A3 ALDH1B1 ALDH2 ALDH3A1 ALDH3A2 ALDH3B1 ALDH3B2 ALDH6A1 ALDH7A1 ALDH9A1 ALDOA ALDOB ALDOC AOX1 ARID4B ATP12A ATP4A ATP4B ATP5F1A ATP5F1B ATP5F1C ATP5F1D ATP5F1E ATP5MC1 ATP5MC2 ATP5MC3 ATP5ME ATP5MF ATP5MG ATP5PB ATP5PD ATP5PF ATP5PO ATP6AP1 ATP6V0A1 ATP6V0A2 ATP6V0A4 ATP6V0B ATP6V0C ATP6V0D1 ATP6V0D2 ATP6V0E1 ATP6V0E2 ATP6V1A ATP6V1B1 ATP6V1B2 ATP6V1C1 ATP6V1C2 ATP6V1D ATP6V1E1 ATP6V1E2 ATP6V1F ATP6V1G1 ATP6V1G2 ATP6V1G3 ATP6V1H AUH BCAT1 BCAT2 BCKDHA BCKDHB BPGM COX10 COX11 COX15 COX17 COX4I1 COX4I2 COX5A COX5B COX6A1 COX6A2 COX6B1 COX6B2 COX6C COX7A1 COX7A2 COX7A2L COX7B COX7B2 COX7C COX8A COX8C COXFA4 COXFA4L2 CPT1A CPT1B CPT1C CPT2 CS CYC1 CYP4A11 CYP4A22 DBT DERA DLAT DLD DLST ECHS1 ECI1 ECI2 EHHADH ENO1 ENO2 ENO3 FBP1 FBP2 FH G6PC1 G6PC2 G6PC3 G6PD GALM GAPDH GAPDHS GCDH GCK GLYCTK GPI H6PD HADH HADHA HADHB HIBADH HIBCH HK1 HK2 HK3 HKDC1 HMGCL HMGCLL1 HMGCS1 HMGCS2 HSD17B10 IDH1 IDH2 IDH3A IDH3B IDH3G IDNK IL4I1 IVD LDHA LDHAL6A LDHAL6B LDHB LDHC LHPP MCCC1 MCCC2 MCEE MDH1 MDH2 MINPP1 MMUT MT-ATP6 MT-ATP8 MT-CO1 MT-CO2 MT-CO3 MT-CYB MT-ND1 MT-ND2 MT-ND3 MT-ND4 MT-ND4L MT-ND5 MT-ND6 NDUFA1 NDUFA10 NDUFA11 NDUFA12 NDUFA13 NDUFA2 NDUFA3 NDUFA5 NDUFA6 NDUFA7 NDUFA8 NDUFA9 NDUFAB1 NDUFB1 NDUFB10 NDUFB11 NDUFB2 NDUFB3 NDUFB4 NDUFB5 NDUFB6 NDUFB7 NDUFB8 NDUFB9 NDUFC1 NDUFC2 NDUFC2-KCTD14 NDUFS1 NDUFS2 NDUFS3 NDUFS4 NDUFS5 NDUFS6 NDUFS7 NDUFS8 NDUFV1 NDUFV2 NDUFV3 OGDH OGDHL OXCT1 OXCT2 PC PCCA PCCB PCK1 PCK2 PDHA1 PDHA2 PDHB PFKL PFKM PFKP PGAM1 PGAM2 PGAM4 PGD PGK1 PGK2 PGLS PGM1 PGM2 PKLR PKM PPA1 PPA2 PRPS1 PRPS1L1 PRPS2 RBKS RGN RPE RPEL1 RPIA SDHA SDHB SDHC SDHD SUCLA2 SUCLG1 SUCLG2 TALDO1 TCIRG1 TKT TKTL1 TKTL2 TPI1 UQCR10 UQCR11 UQCRB UQCRC1 UQCRC2 UQCRFS1 UQCRH UQCRHL UQCRQ
Column: 41598_2020_66265_MOESM1_ESM.xlsx-Metabolism-Unnamed_2
Caption: Of the total identified proteins, 171 were significantly regulated by hyperglycemic conditions, see Table **S2**  Supplementary information

Paper: PMC7295762
